Source: Rummagene, which extracts columns of genes from supplementary tables. Genes are given as human symbols even where the study used another organism, and not in the table's order.

Genes (707): A1CF ABCA1 ABCB1 ABCB11 ABCC1 ABCC5 ABHD17B ACAD9 ACO1 ACOX1 ACSL1 ACTB ACTN1 ADAM10 ADAM12 ADAM23 ADAMTS17 ADAMTS2 ADAMTS3 ADAMTS9 ADAT1 ADCY6 ADGRA1 ADGRG6 ADGRL2 ADGRL3 ADGRL4 ADK ADNP ADRA1B ADRB2 AFDN AFF2 AGAP1 AGL AHR AHSG ALB ALCAM ALDOB AMBP ANGPTL3 ANK3 ANKRD10 ANKRD11 ANO3 ANO5 ANPEP ANXA2 ANXA5 AP3S2 APBB1 APC APOA1 APOA4 APOB APOC3 APOH APP AQP1 ARAP3 ARGLU1 ARHGAP21 ARHGAP26 ARHGAP42 ARHGEF12 ARHGEF3 ARHGEF9 ARL15 ASAP1 ASPM ATF4 ATIC ATP2B1 ATRX AUTS2 BAZ1B BAZ2B BCLAF1 BIN2 BLTP1 BMP5 BMPER BMPR1B BNC2 BRCA1 BRD1 C1QB C1orf21 C3 C4A C5 CACNA2D1 CADM1 CALCRL CALD1 CAMK1D CAMK2D CAPS2 CARMIL1 CASK CCDC102B CCDC80 CCDC88C CCSER1 CD200R1 CD47 CDC42BPB CDH4 CDH5 CDK17 CDK5RAP1 CDK6 CDKAL1 CELF2 CEMIP CENPE CENPF CEP85L CFD CGNL1 CLBA1 CLDN3 CLUH CMIP CNTN5 COBL COBLL1 COL1A1 COL3A1 COL4A1 COL5A1 COL5A2 COLEC10 CP CPB2 CPED1 CPN1 CPT1A CRIM1 CTBP1 CTDSPL CTSD CTTN CUX1 CYRIA CYTH1 DAAM2 DAB2 DAB2IP DAZAP1 DCLK3 DCN DDX17 DDX3X DDX5 DECR2 DENND1A DGKZ DHRS3 DHRS7 DIAPH3 DIP2C DISP1 DLC1 DLL1 DMD DNAAF9 DOCK1 DOCK4 DPYD DST EDNRB EFNA5 EFNB1 EGFL7 EGFR EHBP1 EHD3 EIF5 ELK3 ELMO1 EML1 EML4 ENG ENO1 EPAS1 EPN2 ERBB3 ERC1 ESRP2 ESRRG ETNPPL ETS1 EVI5 EXOC4 EXOC6 EXOC6B EXT1 F2 F5 F7 FAM168A FARP1 FAT1 FAT4 FBP1 FBXL2 FBXL7 FCHO2 FCHSD2 FETUB FGA FGB FGD5 FGF9 FGFR1 FGFR2 FGFR3 FGFRL1 FGG FKBP5 FLI1 FLNB FLT1 FN1 FNBP1 FNBP1L FOXN3 FOXP1 FOXP2 FOXP4 FREM1 FRMD4B FRYL FTCD FTH1 GAPDH GART GATA5 GATA6 GBE1 GC GDPD5 GFRA1 GFRA2 GHR GJA5 GLS2 GNAS GOLIM4 GPC1 GPHN GPR146 GRB10 GREB1L GRK5 GRN HAAO HBA1 HDAC4 HDAC7 HECTD1 HERC1 HERC2 HGF HGFAC HHIP HIPK2 HIVEP1 HK2 HMCN1 HMGCS2 HMOX1 HOXA3 HPD HPGD HSP90B1 HSPA5 ID1 IFRD1 IGF1R IGF2BP2 IGFBP1 IGFBP5 IL13RA2 IL1R1 IL33R INO80 INPP4A INPP4B INPP5A INTS6 IP6K2 IQGAP2 IQSEC1 ITGA2 ITGA2B ITGA9 ITGAV ITGB1 ITGB3 ITIH2 ITPR2 ITSN1 ITSN2 JAG2 JARID2 KALRN KARS1 KCNB2 KCNMA1 KCNQ5 KDM4B KDR KHDRBS3 KIAA0232 KIAA1217 KIF1B KIF21A KLF12 KLHL4 KMO KMT2C KMT2E KNG1 KRT18 KYNU LCAT LCP1 LDB2 LHFPL3 LIMS1 LMO2 LPP LRBA LRIG1 LRPPRC LUC7L3 LY75 LYN MACF1 MAF MAFB MAGI1 MAGI2 MAML2 MAN1A1 MAP4K4 MARCO MASP1 MAST4 MAT1A MATR3 MBL2 MBNL1 MBNL3 MCF2L MCOLN2 MCTP1 MCU ME1 MECOM MED13L MEF2C MEIS1 MEIS2 MERTK MET MFGE8 MGAT5B MGLL MIA3 MICU2 MMP16 MRAS MRC1 MRPS6 MSI2 MSRB3 MT-ATP6 MT-CO1 MT-CO2 MT-CO3 MT-CYB MT-ND1 MT-ND2 MT-ND3 MT-ND4 MT-ND5 MT-ND6 MT4 MTHFD1 MTSS1 MTTP MYCBP2 MYH10 MYH11 MYH9 MYLK MYO1B NAALADL2 NAV2 NCK1 NCKAP5 NCOA7 NCOR2 NDRG1 NEBL NECAB2 NFATC1 NFIA NFIB NFIC NFKBIA NHSL1 NME4 NOP56 NOTCH1 NOVA1 NPEPPS NR1H3 NR2F2 NR3C2 NR5A2 NRIP1 NRK NRP1 NRP2 NRXN1 NT5DC4 NUAK1 OGT OIT3 ONECUT1 ORM1 PAH PAIP1 PALM2AKAP2 PARD3 PBX1 PBX3 PCDH1 PCDH9 PCF11 PCNT PDE3A PDE3B PDE4D PDE5A PDE8A PDLIM5 PDZRN4 PECAM1 PELO PEMT PHACTR2 PHF14 PHLDB2 PLA2R1 PLCB1 PLEK PLEKHA5 PLEKHA7 PLEKHG1 PLK2 PLOD2 PLPP3 PLXNA4 PLXNB2 PLXND1 PNISR PNN PNRC1 PODXL PPARA PPARGC1A PPFIA2 PPFIBP1 PPFIBP2 PPIA PPM1H PPP1R12A PPP1R9B PREX1 PREX2 PRICKLE1 PRIMA1 PRKAG2 PRKCE PRKD1 PROX1 PROZ PRPF39 PRPS2 PTBP1 PTH2R PTK2 PTPRB PTPRC PTPRD PTPRF PTPRG PTPRK PTPRM PTPRS PYGO2 QKI QPRT RAD23B RALGAPA1 RAMP2 RAP1B RAPGEF2 RAPGEF5 RARB RARRES1 RARRES2 RASA3 RASAL2 RASL11A RBM10 RBM26 RBM3 RBM47 RBMS1 RBMS3 RCSD1 RELN REV3L RHOBTB1 RHOJ RHOU ROBO1 ROBO2 ROCK2 RORA RRBP1 RSRC2 RSRP1 RSU1 RUNX1 RXRA SALL1 SASH1 SAT1 SDC2 SDK1 SEMA3B SEMA5B SEMA6A SEPTIN10 SETBP1 SFSWAP SH3D19 SH3KBP1 SH3PXD2A SH3PXD2B SH3TC1 SHANK2 SHISA9 SHROOM2 SIPA1L2 SKI SLC12A7 SLC13A3 SLC25A29 SLC26A5 SLC35A3 SLC38A2 SLC38A4 SLC39A14 SLC40A1 SLC4A4 SLC4A7 SLC6A6 SLC7A2 SLC9A9 SLCO1B3 SLCO2A1 SLCO2B1 SLIT3 SMAD6 SMARCA2 SMC2 SMC4 SMOC2 SMPD1 SNCAIP SNTB1 SNX21 SORBS1 SORBS2 SORCS2 SOX5 SOX6 SPATS2L SPEN SPINK5 SPNS2 SPP2 SPTAN1 SPTBN1 SRGAP1 SRRM1 SRSF5 SRSF6 SSBP2 ST7 STAB1 STAB2 STAU2 STOX2 SUSD6 SVIL SYNE1 SYNE2 SZRD1 TAPT1 TAT TBC1D5 TBL1X TBXAS1 TCEA3 TCERG1 TCF12 TCF7L2 TCN2 TDO2 TEAD1 TEK TENM2 TET2 TF TFB2M TFPI TGFB2 TGFBR2 TGM2 THRAP3 THSD4 TKFC TLE4 TLK1 TMEM131L TMSB15B TMSB4X TNFAIP2 TNFSF10 TNIK TOP2A TPK1 TPM1 TPM3 TPP1 TRA2A TRA2B TRAF3IP3 TRHDE TRIO TRIP12 TRPS1 TSC22D4 TSHZ2 TSPAN4 TTR UNC5C USP34 UST UTRN VAV3 VCAN VCL VEGFA VEGFC VIPR1 VIPR2 VPS25 VSIG4 VTN VWA8 VWCE VWF WAPL WASHC2C WDFY3 WNK1 WSB1 WT1 WWP1 XKR4 YTHDC1 ZC3H13 ZCCHC24 ZDHHC14 ZEB1 ZEB2 ZFC3H1 ZFPM1 ZFPM2 ZMIZ1 ZMYND11 ZNF423 ZNF521 ZNF618 ZPR1 ZSWIM5
Column: mmc4.xlsx-DeGene_list_annot_new-Gene_Name

Genes (95): ADAMTS17 ADRA1B AFF2 AGL ALB ANGPTL3 ANK3 ASPM BAZ1B BLTP1 BRCA1 CDK6 CENPE CENPF COBLL1 CPED1 DHRS3 DIAPH3 DMD ESRRG ETNPPL F5 FBP1 GBE1 GHR GPHN GREB1L HAAO HDAC4 HGFAC HPGD INTS6 IQGAP2 ITIH2 ITPR2 JARID2 KCNB2 KMO KYNU LRBA MAP4K4 MBL2 MT-ATP6 MT-CO1 MT-CO2 MT-CO3 MT-CYB MT-ND1 MT-ND2 MT-ND3 MT-ND4 MT-ND5 MT-ND6 MT4 MYO1B NAALADL2 NCKAP5 NFIA NR5A2 NRIP1 PAH PARD3 PCNT PDE8A PHLDB2 PLEKHA5 PLEKHA7 PLXNA4 PLXNB2 PPARA PPFIBP2 PRKAG2 PROX1 QKI RAD23B RHOBTB1 ROBO1 RRBP1 RSRC2 SLC13A3 SLC26A5 SLC35A3 SLC7A2 SLCO1B3 SMARCA2 SMC2 SMC4 SORBS1 SRSF5 TCEA3 TCF7L2 TDO2 TOP2A TPP1 TRHDE
Column: mmc5.xlsx-result_xls_1-Gene_Name

Genes (106): ABHD17B ADAMTS9 ADSL AHSG ALB AMBP ANGPTL3 APBB1 APOA1 APOA4 APOB APOC3 APOH AQP1 ARAP3 ARHGAP26 ARHGEF9 AUTS2 C3 C4A CALCRL CALD1 CCSER1 CDH5 CEMIP CFD CNTN5 DECR2 DHRS7 EGFL7 EGFR ENG ETS1 EXT1 F2 FAM107B FETUB FGA FGB FGG FKBP5 FLI1 FNBP1 GC GLS2 HDAC7 HPD IGF1R JUN KIAA1217 KNG1 LCAT LDB2 LIFR LMO2 MAF MEIS1 MEIS2 MGAT5B MRC1 MT-ATP6 MT-CO1 MT-CO2 MT-CO3 MT-CYB MT-ND1 MT-ND2 MT-ND3 MT-ND4 MT-ND5 MT-ND6 NEMF NT5DC4 OIT3 ORM1 PTBP1 PTPRB QPRT RAMP2 RARB RARRES1 RASAL2 RBMS3 RRBP1 SEMA6A SERPINC1 SH3TC1 SLC6A6 SMPD1 SPINK5 SPP2 SRGAP1 STAB1 STAB2 SYNE1 TCN2 TEK TF TGM2 TPP1 TTR VTN VWF ZEB2 ZNF521 ZPR1
Column: mmc6.xlsx-Sheet1-Symbol

Genes (204): ABHD17B ADAT1 ADGRG6 ADGRL3 ADGRL4 AFDN AHR ALB ANPEP AP3S2 APC APP ARHGAP21 ARHGEF9 ARL15 BAZ1B BAZ2B BRD1 C1orf21 CACNA2D1 CALCRL CAMK2D CCDC102B CCDC88C CCSER1 CDK17 CEMIP CFD CNTN5 CRIM1 CTBP1 DAB2 DDX17 DDX3X DLL1 DOCK4 DST EDNRB EFNA5 EFNB1 EGFL7 EGFR EHD3 ELK3 ELMO1 EML1 EML4 ENG EPAS1 EPN2 ETS1 FAT4 FBXL7 FCHSD2 FGFRL1 FKBP5 FLI1 FLNB FNBP1 FOXP1 FRMD4B FRYL GATA6 GJA5 GLS2 GRB10 GRK5 HIVEP1 HK2 HMCN1 HNRNPH2 HOXA3 HPGD HS6ST1 HSP90B1 ID1 IGFBP5 INPP4A INPP4B IQSEC1 ITGA9 ITPR2 ITSN1 JAG2 KALRN KDM4B KDR KIAA1217 KIF1B KLF12 KLHL4 KMT2C KMT2E LDB2 LMO2 LRIG1 LY75 MAF MAGI1 MAGI2 MAML2 MBNL3 MCF2L MCU MECOM MGAT5B MGLL MMP16 MRAS MRC1 MSRB3 MT-CO1 MT-ND6 MTSS1 MYCBP2 MYH10 NFIA NFIB NFKBIA NHSL1 NOVA1 NR2F2 NRK NRP1 NUAK1 OGT OIT3 PALM2AKAP2 PBX1 PDE3A PDE4D PDLIM5 PDZRN4 PECAM1 PLCB1 PLEKHG1 PLK2 PLPP3 PLXNB2 PLXND1 PODXL PPFIA2 PPM1H PREX1 PRKCE PRKD1 PTBP1 PTK2 PTPRD PTPRG PYGO2 RAD23A RAPGEF2 RAPGEF5 RARB RARRES1 RBM10 RBMS3 RHOJ ROBO1 RRBP1 RREB1 SAT1 SDK1 SEMA6A SEPTIN10 SH3KBP1 SH3PXD2A SH3TC1 SHROOM2 SKI SLC4A7 SLC6A6 SLCO2A1 SMAD6 SNCAIP SPNS2 SPTBN1 SRGAP1 SRSF5 STAB1 STAB2 TBC1D5 TBL1X TCN2 TEK TGFBR2 TGM2 THRAP3 TLK1 TNFSF10 TPK1 TPP1 TRIP12 TSC22D4 USP34 VCAN VPS25 VWF WWP1 ZCCHC24 ZDHHC14 ZMIZ1 ZMYND11
Column: mmc7.xlsx-result_xls-Gene_Name

Genes (190): ABCC1 ADAM12 ADAM23 ADAMTS2 ADAMTS3 ADAMTS9 ADCY6 ADGRA1 ADNP AFDN AGAP1 ALCAM ANKRD10 ANXA2 AQP1 ARGLU1 ARHGAP42 AUTS2 BAZ2B BMP5 BMPR1B BNC2 CACNA2D1 CALD1 CAMK1D CASK CCDC80 CDH4 CDK6 CDKAL1 CELF2 CFD CLBA1 COL1A1 COL3A1 COL4A1 COL5A1 COL5A2 COLEC10 CP CRIM1 CTBP1 CTDSPL CTTN DAAM2 DCN DDX3X DENND1A DISP1 DLC1 DMD DNAAF9 DST FARP1 FAT1 FGF9 FGFR2 FGFR3 FLNB FOXP4 FREM1 GATA5 GATA6 GFRA1 GPC1 GRK5 HERC2 HGF HHIP HIPK2 IL13RA2 IL33R INTS6 IQGAP2 ITGA9 ITPR2 JARID2 KCNQ5 KHDRBS3 KIAA1217 KMT2E KRT18 LRBA LUC7L3 MAGI2 MASP1 MEIS1 MEIS2 MT-ATP6 MT-CO1 MT-CO2 MT-CO3 MT-CYB MT-ND1 MT-ND3 MT-ND4 MT-ND5 MT-ND6 MYCBP2 MYH10 MYH11 MYLK NCKAP5 NEBL NFATC1 NFIA NFIC NR2F2 NRP1 NRP2 NRXN1 PAIP1 PBX1 PBX3 PCDH9 PDE3A PDE5A PELO PLCB1 PLEKHA5 PLOD2 PNISR PODXL PPFIBP2 PPIA PRIMA1 PTH2R PTPRD PTPRF PTPRG PTPRK PTPRS QKI RALGAPA1 RASL11A RBM10 RBM3 RBMS1 RBMS3 RELN REV3L RHOU ROBO2 RORA RXRA SEMA3B SEMA5B SFSWAP SHANK2 SHISA9 SLC38A2 SLIT3 SMAD6 SMOC2 SNX21 SORBS1 SORCS2 SRSF6 SSBP2 STOX2 SVIL SYNE1 TCF7L2 TEAD1 TENM2 TET2 TGFB2 THSD4 TLE4 TPM1 TPM3 TRIO TRPS1 TSHZ2 UNC5C UST VEGFC VIPR1 VIPR2 WNK1 WSB1 WT1 XKR4 ZCCHC24 ZEB1 ZEB2 ZFPM2 ZMIZ1 ZNF521 ZSWIM5
Column: mmc8.xlsx-Sheet1-Gene_Name

Genes (578): ABCA1 ABCB1 ABLIM1 ACO1 ACOT8 ACOX1 ACSBG1 ACSL1 ACSL5 ADAMTS17 ADAMTS9 ADGRL2 ADH1C ADK ADRA1B ADSL AFF2 AFMID AGL AGPAT3 AGT AHSG AKAP9 AKR1D1 ALAS1 ALB ALDH3A2 ALDH7A1 ALDOB AMACR AMBP AMDHD1 ANAPC15 ANGPTL3 ANK3 ANKRD17 ANO1 ANPEP ANXA5 AP2A2 APBB1 APC APOA1 APOA4 APOC3 APOH ARB2A ARGLU1 ARHGAP11B ARHGAP15 ARHGEF3 ARID1B ARID3A ARID4A ARID4B ARRDC2 ARRDC3 ARVCF ASPM ATAD2B ATF4 ATP13A2 ATP2A2 ATP5F1B BACH1 BAZ1B BCAS3 BCL6 BCLAF1 BDP1 BEND7 BLTP1 BRCA1 BRCA2 BRD1 BRD7 BRF1 BRPF3 BSG BUB1B C1S C2CD2L C3 C4A C5 CACNA1D CADM1 CANX CAT CCDC61 CCDC91 CDC42BPA CDK6 CDKL5 CENPE CENPF CEPT1 CFDP1 CGNL1 CHCHD3 CHD2 CLDN1 CLK4 CNPY3 CNTRL COBL COBLL1 COL5A2 CPED1 CPN1 CPT1A CRELD1 CROT CSAD CTBP1 CUX1 CYP2D6 DAAM1 DDX17 DDX3X DDX5 DECR2 DENND5B DHRS3 DHRS7 DHX37 DIAPH3 DIO2 DKC1 DLC1 DLG5 DMD DNAJC2 DNAJC6 DNM1 DPF3 DPYD DYNC1I1 EEA1 EEF1A1 EGFR EIF3A EIF4G3 EIF5 EIF5B EML4 EML6 ENO1 EPAS1 EPB41 ERC1 ERN1 ESF1 ESRP2 ESRRG ETNPPL EVI5 EXD3 EXOC4 EXT1 EZH2 F2 F5 F7 F9 FAH FAM13A FAM20A FAM20C FAT1 FBP1 FBXL5 FGA FGB FGFR3 FGG FGGY FKBP5 FMNL2 FMO3 FNDC3A FNIP2 FOXP1 FOXP2 FOXP4 FST GAB2 GANC GAPDH GART GAS2 GATA6 GC GCDH GDPD5 GFRA2 GGACT GHR GKAP1 GLUL GNAS GNE GNL3 GOLGA4 GPC5 GPLD1 GPR146 GRB10 GREB1L GRK5 GRN HAAO HAGH HAO1 HDAC4 HERC1 HERPUD1 HEXIM1 HGD HGFAC HIPK2 HIVEP1 HK2 HMGA2 HMGCS1 HNRNPA3 HNRNPH3 HPD HPGD HS1BP3 HS6ST1 HSP90AB1 HSP90B1 HSPA5 HSPA8 HSPA9 HSPD1 HYOU1 IDH1 IGF2BP2 IGFBP1 IGFBP2 IL1R1 IL20RA IL4I1 INHBA INSIG1 INTS6 IP6K2 IQGAP2 IRF2 IRF8 ITGB1 ITIH2 ITSN2 IVNS1ABP JARID2 JMJD1C KALRN KANK1 KANK4 KARS1 KCNN1 KDM4B KHK KIAA1217 KIF18A KIF21A KIF4B KLF12 KMO KMT2E KYNU LARP4 LDHB LDLRAD4 LEF1 LMAN1L LPGAT1 LPIN1 LPP LRBA LRP1 LRRFIP1 LUC7L3 LY75 MAD1L1 MAGI1 MAN1A1 MANF MAP4 MAP4K4 MAP7 MAT1A MBL2 MBNL2 MCOLN1 MCOLN2 MED13L MEF2D MELTF METTL27 MFN1 MGAT1 MIA3 MICAL2 MIS18BP1 MOGAT1 MON2 MPHOSPH8 MSRA MST1 MT4 MYH10 MYO1B MYO6 NAALADL2 NADK2 NAV2 NBAS NCALD NCKAP5 NCOA2 NCOA7 NDRG1 NDUFA13 NECAB2 NEMF NFIA NFIC NHSL3 NKTR NNT NOP56 NR1H4 NR2F2 NT5C2 NT5DC4 NUCKS1 NUCLEOLIN NUMA1 NUP188 OAF OGDH OGT ONECUT1 ORM1 P4HB PACSIN2 PAH PARD3 PARD3B PCCA PCDH1 PCDH7 PCNT PCYT2 PDE4B PDHB PDIA3 PDIA4 PDIA5 PDK4 PECAM1 PEX6 PHF14 PHF21A PHKA2 PHLDB2 PIK3R1 PLA1A PLA2R1 PLCXD1 PLEKHA5 PLEKHA7 PLEKHM3 PLIN4 PLPP3 PLXNA4 PLXNB2 PNISR PNN PNRC1 POLA1 POR PPARA PPDPF PPFIA1 PPFIBP2 PPIA PPIB PPIP5K2 PPM1K PPP1R9B PROC PROX1 PROZ PRP4K PRPF39 PRPS2 PRRC2C PSME4 PTPN21 PTPRG PTPRK PUM2 QKI QPRT RAB11FIP4 RABL6 RAD23A RAD23B RALGPS1 RAP1GDS1 RARRES2 RASD1 RBM10 RBM26 RBM3 RBM47 RBMS1 RELN REXO1 RHEB RHOBTB1 RIF1 ROBO1 ROCK1 ROCK2 RPL10A RPL21 RPL27A RPLP0 RPLP1 RPN2 RPS2 RPS27 RPS28 RPS3A RPSA2 RRBP1 RREB1 RSRC2 RSRP1 RXRA RXRG SALL1 SAT1 SBF2 SCAP SCP2 SDC2 SECISBP2 SEMA4G SEMA6A SERPINA10 SERPINC1 SERPIND1 SESN1 SETBP1 SETX SF3B1 SF3B3 SFSWAP SGK3 SGPL1 SH3BP2 SH3PXD2B SIGIRR SIK3 SLC13A3 SLC25A25 SLC30A10 SLC35A3 SLC35H1 SLC38A4 SLC40A1 SLC43A2 SLC51A SLC5A6 SLC6A6 SLC7A2 SLC9A8 SLCO1A2 SLCO1B3 SLCO4A1 SMARCA2 SMC2 SMC4 SMCHD1 SMG6 SMPD1 SNTB1 SORL1 SPAG9 SPATS2L SPDL1 SPINK5 SPP2 SREBF1 SRRM1 SRSF5 SRSF6 SRSF7 SSBP3 ST6GAL1 STRBP SULT1C3 SYNE2 SZRD1 TAF3 TAOK1 TAPT1 TAT TAX1BP1 TBC1D5 TBC1D9 TBL1XR1 TCEA3 TCF7L2 TENM2 TGFB1 THRA TIA1 TIAL1 TINAG TKFC TLE1 TM4SF4 TMCC1 TMEM123 TMTC2 TNFSF10 TOGARAM1 TOP2A TOP2B TPP1 TRA2A TRA2B TRHDE TRIO TRIP11 TRIP12 TRPM7 TSC22D4 TTC3 TUT7 UGT1A1 UHRF1 ULK2 USP16 USP28 USP34 UTRN VAV2 VAV3 VIPR1 VNN1 VTN VWA8 VWCE WAPL WASHC2C WDFY3 WSB1 WWP1 XDH XPO7 YPEL1 YTHDC1 ZC3H3 ZC3H8 ZFAND4 ZMIZ1 ZMYND11 ZNF407 ZNF608 ZPR1
Column: mmc9.xlsx-Hep-GeneName

Genes (401): ABCB1 ABHD17B ABI1 ACOT8 ACOX1 ACSL1 ACTB ACTN1 ADAM12 ADK AFF2 AGAP1 AHSG ALB ANGPTL3 ANKH ANKS1A ANO5 APBB1 APC APOA1 APOA4 APOB APOC3 ARB2A ARGLU1 ARL15 ASPM ATAD2B ATIC ATP8A1 BAZ1B BAZ2B BCL6 BRCA1 BRD1 BRPF3 BRWD1 C1orf21 C3 C4A C5 CA8 CALD1 CANX CAPN11 CAPN15 CARMIL1 CAVIN1 CCDC171 CCDC50 CCDC61 CCDC85C CCNL2 CCSER1 CD2AP CD63 CD81 CDH5 CEMIP CENPE CENPF CENPO CETP CFD CHCHD3 CHD9 CLK4 CMIP CNPY3 CNTN5 COBL COL4A1 COL4A2 COL5A2 COLEC12 CPED1 CPT1A CRADD CRELD1 CRIM1 CTTN CYP26B1 DAB2 DAPK1 DDX17 DDX5 DECR2 DENND5B DHRS7 DIAPH3 DISP1 DNAAF9 DNAJA1 DOCK1 DOCK4 DPYD EEF1A1 EGFR EHBP1 EML1 EML4 ENG EPAS1 EPC1 EPHA3 EPHA5 ERG ESF1 ESRRG EXD3 EXT1 F2 FAM107B FAM135A FAR1 FARP1 FAT4 FBLIM1 FBP1 FCHO2 FER FERMT2 FGA FGB FGD5 FGFRL1 FGG FKBP5 FLI1 FNDC3A FTH1 FUBP1 G2E3 GAB1 GBE1 GBF1 GLS2 GPR146 GRB10 GRK5 GSK3B HDAC4 HDAC7 HERC2 HEXIM1 HNRNPA2B1 HNRNPDL HOXA3 HOXA5 HPD HPGD HSP90AA1 HSP90B1 HSPA5 HYOU1 IFRD1 IGF2BP2 IL31RA INPP4A INPP4B INTS6 IP6K2 ITGA8 ITGA9 ITIH2 ITPKB ITPR2 IVNS1ABP KALRN KARS1 KDR KIF1B KLHDC1 KMT2E KNG1 LCAT LDLRAD4 LIMS1 LMNB1 LMO2 LPP LRRC1 LRRC8C LTBP1 LUC7L LUC7L3 LUZP1 LY75 MACF1 MAD1L1 MAFB MAGI1 MAN1A1 MAN1C1 MANF MAP2K4 MAST4 MBNL3 MCAM MCF2L MECOM MEF2C MEIS1 MEIS2 MFN1 MGAT1 MGAT5B MIS18BP1 MMP16 MND1 MPDZ MRC1 MSH4 MT4 MTA1 MYH10 MYLK MYO1B MYO9A NCOR2 NEBL NELL2 NEURL1B NFIA NFIB NFYC NME4 NOS3 NOTCH1 NOVA1 NR2F1 NR2F2 NR3C2 NRK NRP2 NTRK3 NUAK1 OIT3 ORM1 OXR1 PACSIN2 PAIP1 PALM2AKAP2 PBX3 PCNT PCYT2 PDE4D PDE8A PDIA3 PDIA4 PDZD2 PELO PEX16 PHACTR2 PHIP PLAG1 PLEKHG1 PLK2 PPFIA2 PPFIBP1 PPIB PRICKLE1 PRKAG2 PRKAR2A PRKCA PRRC2C PTPN12 PTPRD PTPRG PUM2 PXDN QKI RAB3IL1 RAB6A RABGAP1 RAD23A RAD23B RAD51B RALGAPA1 RAP1GDS1 RARB RARRES2 RASAL2 RASGRP3 RASSF3 RBM10 RBM26 RBM3 RBM47 REXO1 RICTOR RNF216 RNGTT ROCK2 RPL21 RPLP1 RRBP1 RREB1 RUFY3 SECISBP2 SEMA5B SEMA6A SEPTIN10 SERPINH1 SESN1 SESN3 SF3B1 SFSWAP SGK1 SH3KBP1 SH3PXD2B SH3TC1 SIK3 SKI SLC12A7 SLC13A3 SLC25A13 SLC2A13 SLC35A1 SLC38A4 SLC43A2 SLC6A6 SLCO2A1 SLIT2 SMPD1 SMTN SNCAIP SNX2 SNX24 SNX8 SORBS1 SORBS2 SOX5 SPDL1 SPINK5 SPRED1 SPTLC2 SRGAP1 SRRM1 SRSF2 SRSF5 SRSF6 SRSF7 SSBP2 ST3GAL3 STAB2 SUSD6 SVIL SYNE2 TAPT1 TAT TCN2 TDO2 TEK TF TGFBR3 TIAL1 TIMM44 TIMP3 TMCC1 TMEM131 TMEM131L TMEM204 TMSB4X TMTC2 TNFSF10 TOP2A TPK1 TPP1 TRA2A TRA2B TSC22D4 TTC28 TTR TUT4 TUT7 ULK2 URI1 UTRN VAV2 VAV3 VPS25 VTN VWF WAPL XPA XRCC3 YTHDC1 ZBTB32 ZEB2 ZFC3H1 ZFHX3 ZMYND11 ZNF207 ZNF407 ZNF521 ZNF608 ZNF821 ZPR1 ZSWIM5
Column: mmc9.xlsx-EC-GeneName

Genes (51): ABCB1 ADAM10 AHSG ALB ANKH APBB1 APOA1 C3 C5 CANX CENPF CLDN3 CTDSPL DAAM1 DDX3X DDX5 DHRS7 EGFR ESRRG FGFRL1 FKBP5 GDPD5 HS6ST1 HSP90AA1 HUNK KIAA0232 LRBA MAGI1 MSI2 NEBL NFIA NHSL1 ORM1 PNISR PYY QPRT RAD23A RARRES2 RBM3 RELN RRBP1 SORBS2 SPINK5 STOX2 TF TGM2 TM4SF4 UNC5C VIPR1 XPO1 ZNF407
Column: mmc9.xlsx-Cho-GeneName

Genes (185): ABCB1 ABCC5 ABLIM1 ACOX1 ACSL1 ADAM10 ADAMTS17 ADH1C ADSL AFMID AHSG ALB ALDH3A2 AMBP ANGPTL3 APBB1 APOA1 APOA4 APOC3 APOH ARHGEF3 BAZ1B BCL6 BLTP1 BRCA1 BRCA2 C1S C3 C4A C5 CANX CAT CDC42BPB CENPE CENPF CEPT1 COL5A2 CPED1 CPN1 CPT1A DAAM1 DDX17 DDX3X DDX5 DHRS3 DHRS7 DIAPH3 DMD DPYD EGFR EHBP1 EIF5 EPAS1 ESRRG EXT1 F9 FABP1 FBP1 FGA FGB FGG FKBP5 GAB2 GAPDH GBE1 GC GDPD5 GIGYF2 GLDC GOLGA4 GPHN GPR146 GRB10 GREB1L HAGH HBE1 HERPUD1 HEXIM1 HIVEP1 HMGCS1 HNRNPH3 HPD HS6ST1 HSP90AA1 HSP90B1 HSPA5 HSPA8 HYOU1 IGF2 IGFBP2 IL1R1 IL4I1 INSIG1 IP6K2 IRF2 ITIH2 KANK1 KLF12 LDHB LPIN2 LUC7L3 LY75 MAGI1 MAN1A1 MANF MBL2 MCOLN1 MFN1 MOGAT1 MT-CO3 MT4 MTSS1 MYH10 NAV2 NCKAP5 NFIA NFIC NOP56 NT5C2 NUP85 ORM1 PAH PCDH1 PCYT2 PDE4B PDIA3 PHOSPHO1 PLA2R1 PLXNA4 PNN POR PPARA PPFIBP2 PPIB PROZ PRP4K PRPS2 PTPRG QPRT RAD23A RAD23B RARRES2 RASD1 RPL27A RRBP1 RREB1 SDC2 SERPINC1 SESN1 SF3B1 SH3PXD2B SLC13A3 SLC25A1 SLC38A4 SLC40A1 SLC43A2 SLC51A SLC6A6 SLC7A2 SLCO1A2 SMPD1 SPINK5 SPP2 SRRM1 SZRD1 TAPT1 TAT TCEA3 THRAP3 TIA1 TINAG TMT1A TPP1 TRA2A TRPM7 TUT7 UGT1A1 VIPR1 VPS13D VTN WASHC2C WDFY3 WSB1 ZMYND11 ZPR1
Column: mmc9.xlsx-Ery-GeneName

Genes (173): ABCB1 ACOX1 ACSL1 ACTA2 ACTN1 ADAM23 ADAMTS19 ADAMTS3 ADAMTS9 ADCY6 ADGRA1 AGAP1 AHSG AKAP7 ALB ANGPTL3 ANKRD10 ANO1 APBB1 APOA1 APOA4 APOC3 ARHGAP6 ARRDC2 ASPM AUTS2 BAZ1B BCL6 BMP5 BRCA1 BRCA2 BUB1B C3 C4A CAB39L CACNA1H CDC42BPA CDH4 CENPE CENPF COL12A1 COL14A1 COL4A1 COL4A2 COL6A3 COLEC10 CRHR2 DACH1 DDX17 DDX3X DDX5 DECR2 DIAPH3 DLC1 DLL1 DPEP2 EGFR ENGASE EPAS1 ERBB4 ESRRG EXT1 FAT3 FGA FGB FGFR2 FGFRL1 FGG FKBP5 FLNB FREM1 FSHR FTH1 GFRA1 GGT5 GNAI1 GRB10 HERC2 HGF HHIP HPD HS6ST1 HSP90B1 HSPA5 IGFBP5 IL13RA2 IL1R1 IL33R IP6K2 IQSEC1 ITPR2 KHDRBS3 KIF18A KIF4B KLF12 LPIN2 LUC7L3 MAGI1 MAN1A1 MANF MAP3K5 MCL1 MDGA2 MGLL MIS18BP1 NCKAP5 NFASC NFIC NFKBIZ NID1 NOX3 NRIP1 NTRK3 ORM1 P3H2 PCDH7 PCYT2 PDE4D PDIA3 PDK4 PELO PLCB1 PLEKHA5 PLS3 POR POSTN PPFIBP2 PRIMA1 PSD3 PTPRS QPRT RAD23A RALGAPA1 RBM10 RBM3 RDH10 RELN REV3L RGS5 RHEB RNF212 ROBO2 RPN2 RREB1 SDK2 SHANK2 SLC13A3 SLC25A12 SLC6A6 SLIT3 SMAD6 SMC2 SMC4 SOX5 SPINK5 SRRM1 TAT TBC1D4 TGM2 THOC2 TOP2A TPP1 TSC22D4 TSHZ2 TUT7 VAV2 VIPR1 WRN WSB1 ZBTB32 ZEB2 ZPR1 ZSWIM5
Column: mmc9.xlsx-HSC-GeneName

Genes (12): AHSG ALB APBB1 APOA1 APOA4 CDK5RAP1 ESRRG FKBP5 HSPA5 ORM1 P4HB PPP1R12A
Column: mmc9.xlsx-KC-GeneName

Paper: PMC11261130
